Source: Rummagene, which extracts columns of genes from supplementary tables. Genes are given as human symbols even where the study used another organism, and not in the table's order.

Genes (1232): C22orf39 RSPO2 GNB3 FBXO28 HSD11B1 THAP11 CYYR1 AMH HBEGF SLC5A12 NCOA3 TTC39A DNAI7 CCNH TASP1 IPO9 PBX1 ELL2 ELP5 CCNC EEF1AKMT4 TNC UBE4A SLC30A9 SLC39A3 AIMP2 RAMP2 EMC8 OSBPL11 ADCY2 TRIM75 SMCO1 SLFN5 BOLL IGSF10 FCMR TMED9 EXT2 PATL2 GLRB SLC44A3 DAZAP2 CDA KCNQ2 MYH11 ECHDC2 MORN4 IARS1 PYCR3 TNFRSF19 SELENOP KIAA1671 CD24 FDX1 SRP14 LDHA RNLS LRRTM4 PDK3 GCNT3 MACROH2A1 COL2A1 HPS1 ABHD11 FAM131C PLPP7 KCND3 METTL13 SLC37A4 ASPHD1 NPY1R C6orf47 BBLN PTGER4 PCDHB14 FNDC10 ANK1 CLDN3 LOXHD1 SLC12A8 KIN MTM1 SERHL2 CBFA2T3 SNRPB SEC14L6 STAR TEDC2 BIN3 CLDN1 CST2 LHFPL1 PRCP ASCC1 RASGEF1B SLC35B2 HSPA6 IMPDH1 PFN1 MYOCD MTO1 UBE2L3 PUDP NCAM1 LCN1 PLAUR MGARP CD200 MMP9 PRKCH CLMP LITAFD TKTL1 DNAI4 LBHD2 PRRG4 H1-2 CHST4 GRM5 SPTSSB RASD2 CCN4 TMEM255B U2AF1 FBXO17 SMIM12 ANAPC16 ZNF729 IL12RB2 KRT19 FAM133A SLC6A5 HLA-DOB TFB2M CRLF3 MAP3K14 PLEKHG3 BEND5 TPTEP2-CSNK1E IL40 CTLA4 PLCD1 SKA2 LYPD4 TP53I11 ARRDC2 SUV39H2 RRAGC TM2D1 GK3 LENG8 TSLP CPB2 KCTD8 PTBP3 BDH2 RNF25 RGN FLNB MINAR1 LHX4 INTS6 THOC3 HDC CRK MSANTD7 TNFSF10 TEAD3 SLC16A14 EDIL3 ARHGAP30 SGK1 ACTRT3 SUPT7L PDAP1 CHST2 EDA2R TSHZ2 EPS8L2 COL10A1 H2AC19 EID2 MIXL1 STBD1 CEP70 TG RGS3 CSRNP2 MYLIP IQCH TEX30 AQP2 PUF60 RYK GOLGA8M ZNF511-PRAP1 COL8A2 S100B CLPP RORB CCL3L3 NKAIN2 FAM3B LSAMP WDR3 RAP2A TP53TG3E PRB1 SGIP1 EPN1 MDC1 TAX1BP3 GLI3 BIRC3 ZNF775 TLL2 REM1 MTHFSD RIPOR1 EIF1B ACTL6A RGS14 SLC1A3 SPATA6L MAP1LC3A NDNF SLX1A WNT10B CDH6 SLC29A2 SGSM1 LOC728392 IGFBPL1 CRYL1 ARHGDIB HMGN5 BCOR TP53INP2 ADPRM ALDH1B1 TM9SF1 FNDC4 NOBOX RMP24 CCDC134 ABHD17A GLE1 BZW2 C1orf141 ST6GALNAC2 SNAI3 PTGES3L-AARSD1 LCP1 BCO2 SORBS2 DLK1 HDAC4 BTG2 PGPEP1 SLC25A27 TMEM117 KCNH8 ZNF816-ZNF321P ARHGEF3 LCA5 ST6GALNAC6 IFNB1 VCX3A CCT6B TXNRD3 IFT70A FEZ1 LOC102724560 CLCN4 USPL1 CDS2 COL9A3 RPTN IRS4 MRPS26 ACP6 GIPC2 ALDH3A2 DNAJA4 DCTN2 TRNAU1AP HDHD2 C14orf93 PDE5A RXYLT1 SETMAR CPE URI1 IBTK VANGL2 SLITRK6 ITGA11 PRR23E ARHGEF35 DNAJB12 TRIB2 PLAU GRAMD1B TBC1D32 MTHFD1 ZMYND11 SLC25A33 RBM23 SNAP25 MTFR2 AHRR SPATA31F3 ZNF774 TRIM16 MTERF2 ETV5 UQCC5 ACYP2 RFXAP DCTD SAMD13 HDGF PHKA2 SUMF1 LNPK IDH1 ABCB1 NODAL APOL3 SIMC1 L3HYPDH OTUD5 ZNF511 STK32A KLHL13 IFNLR1 TXNDC9 WDR35 SHROOM4 TDRD12 RAB6D PNMA6A ZNF883 THNSL2 HEATR3 CCDC117 QPCT VWC2 PAGE2B ZCCHC10 SOX12 NOP16 SGK3 BTNL8 RGS5 MRPS18B PPA2 ACCS MARK3 GRIPAP1 NKD1 PHLDA2 MMP16 ZNF524 ABCA10 TUBA3E BCL2L11 ZNF439 GET1-SH3BGR GSDMB CIMIP6 TMEM121 NOS3 TECRL NPTX2 TTC39B HNRNPR DNTTIP1 POLR1C ZNF396 STXBP4 SFRP5 TTC17 ZNF668 BIN1 SLC16A9 UBXN10 KPNA1 MPZL2 PSMD10 NACAD MSL1 UQCC4 SLC9A6 AGL CYP2U1 UBE2N SH3TC1 COL17A1 ALKBH5 C2CD2 AAR2 TNFRSF6B BBS5 GPALPP1 PYGL SLC2A12 KLF8 LRRN1 GSTA3 IFIT5 DNAJC13 CEP15 OR52K1 F8A2 RIMS3 SYSRN TRIM7 OR2V1 EMD SAXO4 KLLN NEK2 PHETA1 HDX DLL1 CDKN2A MAPKAPK3 THEM4 PLAC8 BEND3 SIRT4 ANGPT2 GRB14 TPH1 SLC11A1 AAMP TCEAL5 AHSA1 CYP2C8 ZNF853 PIGW ZNF713 ZNF793 PEX2 SH2D2A ELP6 GAREM2 CEP126 METTL6 GDF10 SNX30 CDC25B DHFR ASB14 GAL EFNB2 PDGFB RPLP0 DLEC1 MED12L DNAJC5 TSSC4 TMEM101 PROK1 TUBA4B WFDC10A AAGAB ACTC1 CLIC6 PRSS51 IRS1 ITPR1 PKIA TRAF3IP3 SNCAIP NCOA7 APOM HPCAL1 KATNAL2 MRPS16 LHX2 KCNS1 ZNF878 SYCP3 GPAT3 TRMT61A VPS51 ORC6 PET117 ZDHHC19 PCDH17 PILRA TIMCC NT5DC1 CDYL TEKT5 ZSCAN30 SMARCA2 MDH2 GOLT1A C14orf132 SCN8A UTP11 KLK4 SZT2 HAL CITED1 IP6K1 MTR PLK2 TSPAN8 AKR1B15 COL4A5 PRDM7 ACSL4 TEX13D DUS3L FAM9C TMEM177 POU5F2 RAD1 HSDL1 PCDHA10 FLII ABCG8 LRRN4CL UBE2J2 SLC38A12 ERLIN2 EIF3J GNG3 PC MAP2K3 MMP15 FRRS1 POLR3D PSTPIP2 C19orf81 NUDT15 DUSP14 ARID3B POSTN CLPX SEMA3A KCTD9 ARHGEF5 LYSMD2 TRAPPC11 CFH NLRP2 EXOSC4 NXPH1 XPNPEP1 TAF4B CXCL12 PTER YY2 LRRC32 THEM5 ARG2 FBXO9 PRR5L EAF2 BLTP2 ALG12 SYNGR1 ZNF687 QTGAL SEMA3B NCK2 TOR1A PDZK1 EIF4EBP3 ATXN1L WFDC10B EWSR1 MRO RIPK1 MRPL3 POPDC3 IFNG HSD11B2 NEK9 NFILZ PADI6 FAM163A PCDH10 VARS2 PEF1 C1GALT1C1 FNDC8 PTPRC GSDMC SLC39A12 CCDC85A C11orf68 ZNF311 PTCHD1 GSTM1 BCL10 OVCA2 CDKN1A NEK11 TAF5L GPR153 ARHGEF19 MICU2 AMN JMJD6 BPHL RXFP1 BHLHE22 SMPDL3A MB ADPRH SCYL3 SPR GPN1 SERINC5 KCNK13 TUBA8 ANXA10 FKRP HOXC8 SNAPIN PRKCA PLEKHA7 ISCU EID1 A1BG PAK3 VAPA NEURL2 SCAMP3 RHBDL3 JUN ZRANB1 HLA-DPB1 CDPF1 NMRK1 GTSF1 AREG H2BN1 TMEM86A SYTL4 GPR34 MOV10 PICK1 HILPDA PCCB NAA20 GPN2 CDHR3 ZC3H11B ADGRG2 CALB1 NAAA RPS6KA1 GNRH1 TXLNB STOML2 IL3RA RERGL ATF7IP2 TRIM45 SMG7 PITPNM2 EREG RGS8 GLYCTK ANKRD29 FAM177A1 SPATA9 TES TNFAIP3 F10 CD101 VLDLR CA8 RTN3 TRAF1 FBXO44 CATSPER2 ELOVL3 MEIOC MYL4 SMPD4 KCNRG LACC1 CXCR2 POLR1B MEDAG STXBP3 ABHD8 CCDC50 LY75 MRPL57 OR14C36 NFKBIL1 PYROXD2 CCN5 SLC4A4 CACNA2D1 GTF3C6 HAPSTR2 PRMT1 USP39 SPRING1 DIRAS3 MCF2 EFEMP1 SRGAP1 GDF15 ZDHHC16 ILRUN LRRC70 SPATA18 CNOT12 AKR1D1 LANCL3 PPM1J RASSF1 VSIR RASL11A WFIKKN2 RABEPK GPR119 TYSND1 MERTK SPTBN2 RAPGEF1 ACBD6 SMPD3 AMOTL2 ECH1 REPS2 KLHL22 NPAS2 CCL4 FBXO46 HMG20B ZFP62 FARSA TNFRSF10B OR9H1 LYPD6B PORCN DTX4 LPP YIPF7 FGF13 EPYC TMEM59 VPS8 PHB2 MSRB2 JAK2 PCDH9 MT1H TMEM221 ZNF154 MYBPHL HVCN1 AP4M1 PTPN5 NUBPL KLC1 MACROD2 C4BPB SMO CA2 ZNF736 NXF3 ZNF628 C2orf81 LYRM4 CENATAC PTPRO HEXIM2 CBY1 POLR2J2 PRSS3 ACSBG1 NLRP5 GABPB2 ATAT1 OCRL CDK14 ACLY TALDO1 PSG5 POLH IL20RA BTG3 ZNF749 AOPEP TMEM139 GALE NOVA1 SV2B SLC6A16 MT1A OVCH1 CITED4 WNT11 PRSS27 CEBPG MCUR1 MRRF CALN1 MED12 RASIP1 SIGMAR1 SARS1 JOSD2 OAZ1 C1GALT1C1L MCOLN3 MAT2A SPIN4 MED1 PTGES SLC22A2 RGS18 ZNF304 POLE BRINP2 MMP23B SELENOW TTLL5 H2AC1 PTBP2 IGFALS IL1RN LMO2 EDN2 BRINP3 COG2 PSG7 IL24 BEAN1 TSPAN1 ZNF474 FMOD IL13RA1 SERPINA3 PBLD OXTR NANOS1 RAB33B HAGHL SEMA5B ZNF334 LARP6 LIMD1 NGLY1 WDR83OS RBM43 ZNF32 UBE2G2 METTL3 MTURN ADA TTI2 NHLRC2 EFCAB10 SLC8A3 CCNQ ZNF595 MTMR1 NBPF20 ACTR5 GCFC2 DNAH9 CDT1 MAGEA9 PCDHGB6 NUDT6 SHROOM2 TMEM185A FIG4 GART PLA2G4A TBX19 SLC16A2 GPR137 TMPRSS9 INSYN2A ZNF726 RUNX2 SLC14A1 ING2 KCNE4 CDH16 PHC2 TMEM17 CA5B TXNDC16 EIF5A UBE2QL1 PPCS ZSCAN21 SLC25A46 MYBPC2 FAABTP CDC42EP1 PROSER3 ZGLP1 MRGBP PLPP6 CYP39A1 N4BP2L1 PHF19 FHIT ATP6V0D2 PEX5L CHRAC1 ALDH3A1 PIP5K1C HSPA12B KIAA1217 TAC1 FMO4 ZDHHC1 TMEM192 ECHDC3 CXXC1 ZNF622 PACRG NME3 STARD5 GJB7 RASGRP1 MRAS TMEM229B CHRNB1 SLX1B PPP1R12B KATNIP ARV1 MEGF6 TSPAN31 TNFRSF10D VWDE LDHAL6A DIRAS1 TXNIP BICD2 BCS1L HSBP1L1 ZC3H7B CCDC88C ZSWIM4 ASGR2 ZNF527 MLH3 WT1 TNXB KCNMB3 BACC1 CTNNAL1 PAIP2B CNTROB ST13 ZAR1 PRKCQ ZNF71 TAF9B TFAP2E RCHY1 TACO1 PON1 SLC25A10 FBLN7 SERBP1 ARIH2 RABL2A LYNX1 AIG1 CCIN ZBED11 ZNF433 BNIP1 ZNF45 PCSK6 NLRC5 CLDN4 HPGD IL33 RPL8 TMEM37 PPM1H GBA3 NDC1 PSME3IP1 IKZF2 SIAH3 BUD13 PLBD1 SOX9 TRIM38 CROCC RPS6KA2 GYPE CUL4B NEK4 APOBEC3G RHBDF2 ASB8 DHX29 INPP4A SDCBP2 ZNF404 KRABD3 ANKHD1-EIF4EBP3 FOXP2 PPARGC1A TREH PHLDA3 VPS9D1 ASIC2 SCX GCM1 CHMP4C COMMD3 TCN2 GTF2IRD2 FDXR S100A13 SLC17A7 ORMDL3 FAM53B SH3GL3 MRM2 COA4 LRRC46 PDPN GPC6 WDR81 ADAMTS6 LRRC57 ATP8B1 ZBTB33 C5orf63 NAA80 HNRNPM ZNF778 LDLRAP1 ADGB CLHC1 IRF7 RUVBL1 POLR2M MAGEA8 MRPS11 STIM1 TLE2 MYOZ2 EBF4 GNG7 CCL20 BRMS1 LRBA AARSD1 TCP11L1 TBCB USP27X NUAK1 OR4F15 MPC1L ABHD17B VAPB TLE1 TRPM5 ARHGAP28 CDK5 MT1HL1 PRDM5 SLC7A4 ZDHHC11B THUMPD2 ENG SPO11 PRRX1 CDK19 GPHN CCN1 BCL11B GNL1 DMRTC2 ABO PCP4L1 PRR20G SLC25A18 PINLYP ACAD8 SERPING1 CIB4 FBP1 CLP1 MRPL24 CISD3 MAP2K4 ESRP1 PDLIM2 KIFBP C3orf18 CRISP2 OTOP3 ZFYVE27 EPG5 SIRT3 ZNF287 GSTT2B RGS2 BTN2A2 ADCK1 NEUROD1 ZNF169 RHPN1 ARHGAP42 SENP2 PIGO HPSE HNRNPK MYOM3 CEP55 DGKE TMEM150C CFAP20DC MC1R GID4 MAN2B1 CCDC159 RPL9 HAPLN4 TP53I13 APOBEC3B LYVE1 PSD4 CTNS PIK3CB KL F3 ARHGAP44 SRI OVGP1 BAX CHMP1B H2AC18 TRIAP1 RPP25L CD99 N4BP1 CHRNA3 GPR173 TGM4 ARRB1 ZNF792 CCDC190 ARSL DHRS3 PLCG2 SUSD1 PRRX2 FOXP4 ERVW-1 MLF2 GCHFR ACE2 RGS20 TBXAS1 CORO7 VRK2 TNFAIP6 AK7 ACSL1 AUTS2 WFDC3 MOCS2 MFHAS1 PEX12 SLC5A5 SPATA24 FOXA1 FAM234B ERG28 ZNF556 GRIA1 TUBE1 BTC PPP1R3G SENP7 TVP23B TRAM1L1 TOB1 TCEAL3 HUS1 MATN1 PTGIS CYB561D2 GSPT2 ANKRD7 STOML3 PUSL1 PI16 TMEM140 CA3 KCNJ13 CDADC1 ACTA1 ZNF208 EIF2B1 MRPL4 BCL2L2 DDHD2 GBE1 NXF1 ADGRE2 VAMP1 KLHL27 CCDC88B FAIM2 EBP AVPI1 MRPL9 MYH13 ZNF354A ABHD15 CCNA1 GYG1
Column: 41467_2025_63011_MOESM4_ESM.xlsx-gsa_result-Unnamed_12

Genes (167): B3GALT4 CNN2 NPR3 SLC67A1 THBS3 CHGB SLC47A1 CDC50B HHIP SEC14L2 PTX3 GSTA1 IFIH1 DCAF12L2 ATOSB CHSY3 KRT8 ADIRF CRIP1 TGFB1 SNX33 SPRR2F LRRC19 GRM3 RNASE1 SOX4 LAMA1 RNF43 CSF3R SIGLEC11 SPOCD1 KLHDC8A SEMA6D NBPF19 CEACAM21 LHX6 FAM47E-STBD1 MRAP ATOH7 BRINP3 TSC22D3 TRPV2 FABP3 MYL7 ALPK2 SLC52A1 SNTB1 INHBB CPZ AGAP9 ANKRD18B MAGED4B ITLN2 SULT1C4 CUZD1 TRIB3 ARL8A DUSP26 CRIP2 CASR ODAPH MXRA8 RNF217 ACTA2 SCN1B CFAP97D1 VSNL1 MOB3C MAOB SCPEP1 CAPS GNG11 NRK SLITRK4 TUBB2B FXYD5 NNMT CLDN11 HAAO NUPR1 SFXN3 ACTG2 TAF7L MAGEA9B C19orf33 OASL SULT1A1 MTCL2 HLA-DMA NOTCH3 AQP11 TSHZ3 LY75-CD302 MYCBPAP CALHM5 ZNF175 TGM2 CCL26 POU3F1 GUCY1B1 LRATD1 PCED1B COL6A1 ADAMTSL4 MSRB3 ATP2A1 BEX1 CHL1 PTGS2 C1QTNF7 GBX2 TAGLN IL11RA PARP3 SPAG4 OR9H1 IL24 RNF215 SACK1D MZF1 ID4 TMEM62 MICU3 PCDHB13 KLHDC8B PSG1 LAMB2 POLM ODAD2 OR56B2 PRSS37 TMEM176A PCK2 FOXL2NB OLFML2B TTLL7 GPER1 ATG9B ARL9 WIPF3 C7 SLFN5 TMEM140 WAS TNFSF4 TNFRSF10A TTLL3 NPTX1 GBP4 EGR4 HTR1D P3R3URF-PIK3R3 KCNMB3 GLT8D2 PRR9 CDH6 FAM156B ST6GAL2 CALHM2 SEPTIN4 DEPP1 CTSO XAF1 TRIM29 COL1A2 CD244 TFPI2
Column: 41467_2025_63011_MOESM6_ESM.xlsx-Sheet1-Supplementary_Data_4_Venn_Diagram_DEGs_DEGs_were_defined_by_p_0_05_two-sided_Wald_test_resulting_in_unadjusted_p-values_and_fold_change_FC_2

Genes (167): SPRR2F TAF7L IL11RA AQP11 ATOH7 NPTX1 TRIB3 CUZD1 TUBB2B MICU3 TAGLN PARP3 ATOSB C1QTNF7 KLHDC8B TMEM62 OLFML2B CALHM2 PCDHB13 NUPR1 MAGEA9B SULT1A1 RNF217 CALHM5 MTCL2 IL24 TMEM176A COL6A1 MAGED4B FOXL2NB TSC22D3 ADAMTSL4 KRT8 ITLN2 CDH6 HAAO CASR HTR1D VSNL1 LHX6 FABP3 GSTA1 NNMT NBPF19 MOB3C RNASE1 INHBB BEX1 CFAP97D1 WIPF3 TFPI2 SCN1B GUCY1B1 GRM3 PCK2 MXRA8 GBP4 FAM156B GPER1 SLC52A1 PCED1B OASL GNG11 SACK1D SOX4 MRAP SPAG4 SLC67A1 CCL26 BRINP3 SLITRK4 CPZ NRK MZF1 CSF3R PRSS37 ADIRF RNF215 SULT1C4 ODAPH CLDN11 SFXN3 SLFN5 FAM47E-STBD1 LY75-CD302 MYL7 SEMA6D OR56B2 PSG1 SEC14L2 LAMA1 SEPTIN4 SCPEP1 TGFB1 HHIP AGAP9 DCAF12L2 MSRB3 SLC47A1 KLHDC8A TGM2 POU3F1 C19orf33 GBX2 EGR4 KCNMB3 SPOCD1 P3R3URF-PIK3R3 ACTG2 ACTA2 POLM B3GALT4 GLT8D2 CHSY3 CNN2 LAMB2 ZNF175 COL1A2 ANKRD18B CDC50B TRPV2 PTGS2 DEPP1 CTSO NPR3 TRIM29 DUSP26 ATG9B TTLL3 CEACAM21 MYCBPAP RNF43 ARMCX5-GPRASP2 HLA-DMA TSHZ3 SIGLEC11 TMEM140 TNFRSF10A LRATD1 PTX3 SNX33 CD244 CHL1 PRR9 ARL9 MAOB ALPK2 IFIH1 LRRC19 NOTCH3 ID4 TNFSF4 CRIP1 CHGB CAPS C7 ARL8A TTLL7 CRIP2 ODAD2 OR9H1 SNTB1 FXYD5 THBS3 XAF1 ATP2A1 ST6GAL2
Column: 41467_2025_63011_MOESM6_ESM.xlsx-Sheet1-Unnamed_1

Genes (262): UBXN10 FBXO44 OXTR PCDHB14 ANGPT2 PRRG4 OR2V1 ZNF527 BCOR KLHL13 GDF15 NFILZ RGS8 CLDN4 PCDHGB6 TRAM1L1 RFXAP ZDHHC19 SOX9 TMEM150C PHLDA2 AREG AMH VAMP1 VCX3A ADAMTS6 ACTRT3 H2AC18 EDN2 ZNF311 CHMP4C TUBA3E TRMT61A TNFSF10 INSYN2A NUAK1 POU5F2 BTN2A2 SELENOP PRB1 IRS1 C1GALT1C1L ARSL CD200 MAGEA8 BCO2 TNFRSF10D SH2D2A TP53I11 TSPAN1 CST2 LBHD2 GSTA3 PI16 SLC5A12 CTLA4 FCMR BTC TNC MATN1 CTNNAL1 NODAL THNSL2 C14orf132 BEND5 SLC25A10 PTPRC PTPRO ZNF439 JUN ZNF816-ZNF321P CCDC190 PHLDA3 FMO4 LYPD6B CD24 SMCO1 PLK2 RGN MPZL2 ADCK1 EREG MAN2B1 PPM1J FOXP2 BIN1 FAM133A TSPAN31 ZNF883 PDGFB GRB14 PKIA ATP6V0D2 FBP1 KCTD8 HLA-DPB1 RUNX2 AK7 C6orf47 CITED1 ZNF622 LRRN4CL CLIC6 PSD4 IFIT5 FAM131C ZNF396 MAPKAPK3 GSPT2 ASPHD1 TNFRSF6B CDA GET1-SH3BGR NPY1R GNRH1 SPATA18 GSDMC AMOTL2 MYBPC2 FBXO17 SGSM1 RGS3 H1-2 SLC16A2 PLBD1 PEX5L RAMP2 PITPNM2 STAR ADPRH CCNA1 CRYL1 OR52K1 PTGES3L-AARSD1 TRIM38 MB CDKN2A LCP1 NPTX2 WT1 PLA2G4A KCNJ13 HOXC8 KLK4 ZNF729 COL10A1 SPIN4 PROK1 TMEM37 HSBP1L1 TNFRSF19 MYOZ2 SLC4A4 PRDM7 CLMP F10 ANKRD29 SAMD13 PPP1R3G C1orf141 PRSS3 LHFPL1 SLITRK6 OVGP1 PSG7 DHRS3 CDKN1A COL2A1 CA2 VWDE SLC16A14 ZNF154 GRAMD1B TMEM177 MYBPHL KCNQ2 RGS20 CCN4 AQP2 AKR1B15 ST6GALNAC6 PDE5A LSAMP WNT10B HPGD PLAUR GLI3 APOBEC3G ABO TP53I13 TMEM139 SPATA24 QPCT ARHGDIB LYSMD2 S100A13 MMP16 MYOM3 DLK1 HBEGF VWC2 TMEM17 CCN5 GPR34 ZNF511-PRAP1 FKRP GSDMB MCOLN3 SLC16A9 ZNF878 PCDH17 GYPE PILRA PYCR3 OTOP3 ANXA10 ANKHD1-EIF4EBP3 CFH C4BPB TXNRD3 IRF7 TMEM121 TREH H2AC1 FRRS1 MCF2 STBD1 PTGES HAPLN4 IL1RN FAM163A SERPINA3 GSTT2B SLC25A27 PCDH10 SHROOM4 TPH1 ZNF668 PSG5 UBE2QL1 CYYR1 NXF3 TBX19 IL12RB2 HSD11B1 MEDAG PLAC8 LOC728392 LY75 MAGEA9 VSIR ACCS APOBEC3B SFRP5 EFEMP1 PTGER4 GCM1 GSTM1 SLC37A4 EPS8L2 F3 STK32A
Column: 41467_2025_63011_MOESM6_ESM.xlsx-Sheet1-Unnamed_6

Genes (262): C1GALT1C1L TMEM150C CCNA1 GSDMC PSD4 GRB14 RGS3 RAMP2 PTPRC ZNF396 VCX3A SLITRK6 RGN ZNF729 FCMR IRF7 ZNF154 MB FKRP CD24 SLC16A9 PI16 MYBPC2 SPATA24 CST2 STBD1 RGS20 C1orf141 EREG LCP1 ARSL GRAMD1B PCDH17 TUBA3E TP53I11 ZNF883 GSPT2 MAGEA8 APOBEC3G IFIT5 GSTT2B OVGP1 TREH POU5F2 BCO2 BTN2A2 PLK2 AK7 H2AC1 LYPD6B HPGD CRYL1 PHLDA3 CITED1 TMEM139 PKIA MCF2 KCTD8 TMEM121 DHRS3 BTC VWC2 CTNNAL1 QPCT GLI3 PPP1R3G SPIN4 OXTR C14orf132 CDA BEND5 CA2 NUAK1 LHFPL1 PROK1 RFXAP ASPHD1 TXNRD3 CDKN1A GET1-SH3BGR LYSMD2 ATP6V0D2 PPM1J OR2V1 ANGPT2 ACCS TRIM38 PDE5A F10 SLC16A2 HSBP1L1 ADCK1 FBXO44 IL12RB2 LY75 ANKRD29 MMP16 CLIC6 TNFRSF10D RGS8 TNFRSF6B PITPNM2 VAMP1 NPTX2 PSG7 H2AC18 ZNF311 AMH TPH1 GCM1 GPR34 H1-2 PCDH10 AREG ZDHHC19 GSTM1 LSAMP ANXA10 PTGER4 PYCR3 ZNF668 HAPLN4 FAM163A PCDHB14 ANKHD1-EIF4EBP3 MAN2B1 PLAC8 MATN1 COL2A1 ARHGDIB KLHL13 NPY1R TSPAN1 WT1 INSYN2A FOXP2 PLBD1 FBP1 TMEM17 PDGFB CCN4 TNFSF10 ZNF816-ZNF321P NXF3 SMCO1 SPATA18 AKR1B15 CTLA4 MEDAG FAM131C SLC25A10 APOBEC3B ABO VSIR CD200 KLK4 MAGEA9 BIN1 PLAUR ADAMTS6 FAM133A DLK1 NCOR2 AMOTL2 ST6GALNAC6 UBXN10 SELENOP ZNF439 CDKN2A TNC NODAL MYOZ2 STK32A NFILZ S100A13 MYBPHL COL10A1 BCOR STAR HOXC8 CCDC190 ZNF622 PTGES3L-AARSD1 TMEM37 SAMD13 PLA2G4A IRS1 SLC4A4 PILRA ACTRT3 EFEMP1 IL1RN HSD11B1 SLC16A14 SFRP5 SGSM1 PTGES GNRH1 OTOP3 JUN AQP2 TRMT61A PEX5L UBE2QL1 TRAM1L1 RUNX2 GDF15 GYPE CHMP4C ADPRH ZNF511-PRAP1 PRB1 TNFRSF19 C6orf47 MAPKAPK3 C4BPB SLC25A27 ZNF878 TMEM177 PCDHGB6 CCN5 ZNF527 PRDM7 F3 SLC37A4 EDN2 OR52K1 MCOLN3 PRSS3 CLMP PTPRO FRRS1 PRRG4 FMO4 SOX9 MPZL2 SHROOM4 GSTA3 SLC5A12 EPS8L2 TP53I13 CLDN4 CFH LBHD2 PSG5 FBXO17 THNSL2 VWDE SH2D2A HLA-DPB1 LRRN4CL TSPAN31 KCNQ2 WNT10B PHLDA2 KCNJ13 CYYR1 SERPINA3 GSDMB HBEGF TBX19 MYOM3
Column: 41467_2025_63011_MOESM6_ESM.xlsx-Sheet1-Unnamed_7

Genes (32): TFAP2E IL33 BRINP3 NEUROD1 ARHGEF19 PRR20G SLC1A3 VANGL2 KCNMB3 KCND3 IRS4 MMP9 ACTA1 RXFP1 ALDH3A1 COL8A2 MT1HL1 TSPAN8 PLAU RGS18 MT1H EPYC OR4F15 RGS5 KL PRRX2 IFNG KRT19 SPTSSB CCIN S100B N4BP2L1
Column: 41467_2025_63011_MOESM6_ESM.xlsx-Sheet1-Unnamed_12; 41467_2025_63011_MOESM6_ESM.xlsx-Sheet1-Unnamed_13; 41467_2025_63011_MOESM7_ESM.xlsx-Sheet1-Unnamed_1

Paper: PMC12420802 (part 2 of 2)
